Paper: PMC8611078
Gene lists read by software from the paper's tables and supplementary files (Rummagene). Names were converted to human gene symbols, whatever the organism studied; row order is not kept.

Column: 41598_2021_1965_MOESM5_ESM.xlsx-All_DEGs_n683-A_novel_role_for_vaping_in_mitochondrial_gene_dysregulation_and_inflammation_fundamental_to_disease_development_By_Tommasi_et_al
Caption: and smokers, along with other relevant information, are provided in Supplementary Tables S1 and **S2**  Supplementary Table S2
Genes (357): CHRNG, CSNK2A3, FRMPD3, GCH1, DISP2, GTF2IRD2B, HOPX, AR, ZNHIT6, C4orf50, SNRNP27, MLC1, YTHDC1, GALNT3, SVIP, NUCLEOLIN, PELP1, CA6, GPANK1, TNFRSF13B, ZC3H13, SLC30A4, DEK, GPR153, PRF1, H2BC5, SBK1, AAK1, HOXC4, RSBN1, APMAP, CNTLN, SLC35G5, MCAM, RMDN2, SPMIP8, HNRNPU, PDGFRB, BRD9, SETBP1, BEX5, KNOP1, CHRNA2, ZNF595, RASGEF1A, MYH11, ASB16, NINL, TTLL7, MAN2C1, MANEAL, CD58, SAP25, RANBP6, INSYN2B, PARP15, CD8A, ABHD17C, FAM8A1, FLACC1, TMC4, NPDC1, AK1, FCGR3A, ELOVL6, LUC7L3, LYPD2, MRPL41, MAK, SRSF11, CCL4, ITSN1, RHPN1, RAB13, CMC1, CDK11B, ACTA2, AJM1, LMOD3, PABPC4, RAB11FIP5, SAMD12, NEMF, PRRT4, SPACA6, IGF2R, MT-ND3, MYRF, CHST2, SOX4, CEP295NL, CST7, AASS, FASLG, NPIPB15, EIF5B, MT-CO3, ABHD6, XPNPEP2, CD160, KATNAL2, EPOP, CARMIL3, HAVCR2, KHDC1, SLC19A2, GALNT9, C14orf132, ANKRD36, TNNC1, DTHD1, IFT54, FXYD1, PRSS57, MT-ND4L, S1PR5, PTGDR, B3GNT5, SMIM5, GZMB, ABCA1, NUAK1, SGPP1, ZNF682, SCD5, NRGN, USP28, ENPP4, TMCC3, LGR6, CRYZ, SAMD3, PLIN5, PRPF38B, NBEA, BEX3, CTSL, SYT17, PROCA1, MUC6, CALY, CYP4F22, PRR5L, IL2RB, LAIR2, SOX13, PALLD, CHD7, ZNF714, CHADL, TTC38, STYK1, SPON2, NPC1, TMIE, SULT1A3, NEXN, CPEB4, TMEM64, DLG5, SGTB, HROB, TMEM266, ADGRG1, SLC15A4, GPATCH4, CCDC7, GZMH, PTPN13, SYNGR1, JAKMIP1, POLR3G, CTSW, COLGALT2, PLCXD2, SPIN4, MT-ND6, FAM220A, PIANP, PPBP, ARHGAP11B, ANP32B, PTGER4, STAR, ERBB2, CNKSR1, ANO9, CMTM8, PIK3R3, NFATC3, PRPH2, KIF16B, TCF7L1, ARMC12, KBTBD8, FCRL1, MT-ND5, CFAP45, CHD6, PODN, CD209, TAS2R4, ARGLU1, EIF5A2, SLC16A4, ANP32D, PRSS23, CACNA1I, PHF14, CTAGE8, TIGD7, KCNT1, NECTIN1, CFDP1, ARAP2, SFMBT1, UPF3B, COPZ2, HID1, MLH3, NBPF14, TYW1B, SCAMP5, CFAP70, ADGRG5, METAP2, TCF25, NMUR1, TMED7-TICAM2, FCRL6, TCEAL3, RUNX3, BDP1, ATP1B1, KLRC4-KLRK1, MYORG, MAS1, JAZF1, ENPP5, CACNA2D2, AUTS2, ZFHX3, NOM1, ESRP2, TSHZ2, OCM, JAKMIP2, LGI4, ASCL2, SLC1A7, TUB, OST4, ANKRD18A, SSTR2, GIGYF2, NAA15, KCNG1, MT-CO2, MAP7, MUC5B, TMEM237, MT-ATP8, GFI1, TNFRSF6B, KLRK1, NME9, KLRG1, GZMA, MYADM, PACSIN1, RNF168, PIK3AP1, TBX21, KIAA1671, SETSIP, DMKN, CALHM6, PTPN22, GNB3, H2BC15, MT-ND2, COL4A4, MT-ATP6, PPP2R2B, FGFBP2, MT-CO1, SYT11, OSBPL5, ACCS, PNISR, PATL2, ANP32E, ESF1, SLC5A2, CTSC, SLC22A17, VAV3, RNF145, ZNF184, PRH1, ZEB1, SLCO4C1, AKR1C3, ALDH7A1, ITGAD, ADRB2, CDK11A, BAZ2B, ZEB2, EIF3J, AGAP1, PLEKHG5, ZRSR2, ANKRD36C, MEX3D, CEP128, FAM161A, ANKRD55, CWF19L2, RBM25, DYNC2I1, SREK1, GZMM, COL27A1, RNF32, ANKRD11, SYT2, CX3CR1, PTPN14, MT-ND4, KDM5A, NKG7, KIF19, RPS6KA5, ERICH1, RPGR, TGFBR3, ZNF385D, IGFBP3, MT-ND1, TFCP2L1, TPH1, WDSUB1, MT-CYB, NCAM1, CCBE1, UBXN10, NMT2, C17orf58, B3GAT1, FCRL3, UPK3B, UACA, WDR70, PLPPR3, NBPF10, ZNF365

Column: 41598_2021_1965_MOESM5_ESM.xlsx-Smoke_specific_DEGs_n616-A_novel_role_for_vaping_in_mitochondrial_gene_dysregulation_and_inflammation_fundamental_to_disease_development_By_Tommasi_et_al
Caption: and smokers, along with other relevant information, are provided in Supplementary Tables S1 and **S2**  Supplementary Table S2
Genes (316): CMC1, NCAM1, PTPN22, FAM161A, PTGER4, CHRNA2, PRH1, DYNC2I1, OCM, PRSS23, GALNT3, HAVCR2, CD209, SLC22A17, AUTS2, ABHD17C, NUCLEOLIN, CALHM6, C4orf50, JAKMIP2, MYORG, MLC1, GPANK1, KHDC1, HNRNPU, CALY, GZMB, ARHGAP11B, ANKRD36, CDK11B, PRR5L, NMUR1, TFCP2L1, SPACA6, KLRK1, CFAP45, SFMBT1, GPR153, ANKRD11, C14orf132, ZFHX3, PLCXD2, ZNF184, ENPP5, ASCL2, MT-ND6, PRPF38B, BEX5, KIAA1671, KATNAL2, AK1, CTAGE8, C17orf58, EPOP, CTSC, MT-CO1, SAMD3, DTHD1, CA6, H2BC15, WDR70, RANBP6, CHADL, CDK11A, XPNPEP2, KLRG1, ANKRD18A, EIF5A2, APMAP, LGR6, STAR, MT-CO2, ARMC12, TMC4, PIK3AP1, MT-ND4, RPGR, RUNX3, PARP15, COL4A4, KIF19, ASB16, SLCO4C1, MT-CO3, DEK, ANKRD55, PLEKHG5, GCH1, CMTM8, STYK1, SOX4, PODN, TCEAL3, SETSIP, TUB, PPP2R2B, PRRT4, MT-ND2, RSBN1, RHPN1, MEX3D, PNISR, MAN2C1, PABPC4, KDM5A, ERICH1, TGFBR3, ZNF595, GALNT9, TYW1B, SULT1A3, GFI1, BDP1, AASS, ATP1B1, PLPPR3, JAKMIP1, RBM25, DLG5, SETBP1, UBXN10, SYT2, WDSUB1, ACTA2, RASGEF1A, ZNF714, NPIPB15, ACCS, AKR1C3, PIANP, KLRC4-KLRK1, PTPN14, CPEB4, FASLG, NAA15, GPATCH4, ENPP4, MUC5B, CD160, PRPH2, IGFBP3, ANKRD36C, NECTIN1, SYT17, CHD7, NME9, SCAMP5, FCRL6, AGAP1, PALLD, SBK1, RAB13, CCDC7, KCNG1, TMEM266, DISP2, CX3CR1, CST7, B3GNT5, RAB11FIP5, ZRSR2, ZC3H13, FCRL3, NOM1, ZNHIT6, ZEB2, MT-ND5, TMED7-TICAM2, NRGN, CHST2, LUC7L3, IGF2R, COLGALT2, NEMF, MAK, MANEAL, VAV3, FXYD1, SAMD12, CD8A, MT-ND4L, INSYN2B, SLC5A2, FAM8A1, MT-ATP8, KIF16B, EIF3J, TNFRSF13B, MT-ND1, PIK3R3, CNTLN, IL2RB, KCNT1, ITGAD, ESRP2, UPK3B, MT-ND3, ANP32D, SLC15A4, GTF2IRD2B, ZEB1, ITSN1, MCAM, NBPF10, YTHDC1, CTSW, FRMPD3, TTLL7, UACA, SLC16A4, JAZF1, TAS2R4, CHD6, HOPX, SLC30A4, GIGYF2, KNOP1, AAK1, LMOD3, CFAP70, SYNGR1, ANP32B, ABCA1, SGPP1, RMDN2, MYADM, PROCA1, SNRNP27, CACNA1I, FAM220A, HROB, SPIN4, CFDP1, PTGDR, TPH1, RPS6KA5, SPON2, SGTB, PELP1, PATL2, ANP32E, CEP295NL, CD58, PHF14, S1PR5, MYH11, SLC19A2, RNF145, CTSL, CEP128, NBPF14, UPF3B, TMEM237, TCF7L1, PTPN13, GNB3, MAS1, CSNK2A3, ARGLU1, COPZ2, CCBE1, FCGR3A, ELOVL6, MT-ATP6, TIGD7, BRD9, SSTR2, MT-CYB, HID1, CYP4F22, RNF168, SREK1, AR, ZNF365, MAP7, BAZ2B, ARAP2, KBTBD8, TMCC3, LYPD2, IFT54, METAP2, NFATC3, TMEM64, NBEA, MUC6, CHRNG, NMT2, ZNF682, SYT11, GZMM, SLC35G5, TCF25, CNKSR1, NPC1, DMKN, ABHD6, USP28, SRSF11, CRYZ, ESF1, PRSS57, TNFRSF6B, SAP25, FLACC1, ANO9, MRPL41, LGI4, PLIN5, FCRL1, NPDC1, EIF5B, HOXC4, PACSIN1, SPMIP8, CWF19L2

Column: 41598_2021_1965_MOESM5_ESM.xlsx-Common_DEGs_n67-A_novel_role_for_vaping_in_mitochondrial_gene_dysregulation_and_inflammation_fundamental_to_disease_development_By_Tommasi_et_al; 41598_2021_1965_MOESM4_ESM.xlsx-Common_DEGs_n67-A_novel_role_for_vaping_in_mitochondrial_gene_dysregulation_and_inflammation_fundamental_to_disease_development_By_Tommasi_et_al
Caption: and smokers, along with other relevant information, are provided in Supplementary Tables S1 and **S2**  Supplementary Table S2
Genes (41): PRF1, NINL, TSHZ2, SVIP, NEXN, SLC1A7, TNNC1, ZNF385D, NUAK1, ERBB2, MYRF, GZMA, LAIR2, OSBPL5, B3GAT1, H2BC5, SMIM5, SCD5, CCL4, ADRB2, POLR3G, MLH3, AJM1, ADGRG1, SOX13, TTC38, NKG7, CACNA2D2, TBX21, BEX3, CARMIL3, OST4, ADGRG5, PPBP, RNF32, PDGFRB, TMIE, FGFBP2, COL27A1, ALDH7A1, GZMH

Column: 41598_2021_1965_MOESM4_ESM.xlsx-All_DEGs_n92-A_novel_role_for_vaping_in_mitochondrial_gene_dysregulation_and_inflammation_fundamental_to_disease_development_By_Tommasi_et_al
Caption: in vapers and smokers, along with other relevant information, are provided in Supplementary Tables **S1**  Supplementary Table S1
Genes (59): AKR1E2, NINL, SMIM5, GZMA, CCL4, NEXN, RNF32, LIPC, OSBPL5, CTNNAL1, SCD5, ADCY9, H2BC5, TMIE, DENND2C, GZMH, FGFBP2, FHIT, TBX21, PF4, GNG11, CACNA2D2, SVIP, ADRB2, RGS18, NKG7, H2BC9, PRF1, NUAK1, MLH3, TPM1, TSHZ2, ADGRG1, PPBP, ALDH7A1, HYKK, OST4, COL27A1, B3GAT1, AJM1, ZNF385D, SOX13, MYRF, LAIR2, TNNC1, PDGFRB, SLC1A7, CARMIL3, PARVB, CALD1, POLR3G, ERBB2, KIR3DL2, BEX3, ADGRG5, TTC38, CCL3, H4C8, ADGRB2

Column: 41598_2021_1965_MOESM4_ESM.xlsx-Vape_specific_DEGs_n25-A_novel_role_for_vaping_in_mitochondrial_gene_dysregulation_and_inflammation_fundamental_to_disease_development_By_Tommasi_et_al
Caption: in vapers and smokers, along with other relevant information, are provided in Supplementary Tables **S1**  Supplementary Table S1
Genes (18): AKR1E2, RGS18, PF4, CTNNAL1, FHIT, ADCY9, CALD1, HYKK, KIR3DL2, ADGRB2, CCL3, DENND2C, GNG11, TPM1, H2BC9, H4C8, LIPC, PARVB
